Paper: PMC5122338
Gene lists read by software from the paper's tables and supplementary files (Rummagene). Names were converted to human gene symbols, whatever the organism studied; row order is not kept.

Column: oncotarget-07-37636-s002.xlsx-Table_S3-Supplemental_Table_1_Confirmed_or_putative_somatic_mutations
Caption: identified: 286 missense (76%), 31 indels (8%), 16 nonsense (4%), and 44 intronic (12%) (**Suppl. Table 1**)
Genes (194): ARAF, GRIN2A, DNMT3A, CDKN2A, BCORL1, CSF1R, WRN, MAP2K2, ERG, RET, KIT, NIPBL, AMER1, BRD4, KCNK16, PAK5, STAG3, KRAS, IKBKE, TBX3, EPHA5, KDM5C, NOTCH2, CARD11, DIS3, NOTCH3, HNF1A, PTPRS, BCL11B, PTPRT, DAXX, PTEN, KMT2C, PMS2, CIITA, KMT2D, FYN, RHOA, EGFL7, CEBPA, TAF15, KAT6A, ARID1B, EXT2, MCM2, SH2B3, GNAQ, RAD54L, RECQL4, WT1, TSC1, PIK3R3, PDGFRB, SPEN, AKT2, KDM6B, CDC73, IGF1R, PIK3CA, STAG1, FBXW7, SETD2, SRC, WASHC1, STAT3, POLE, IRS2, LATS1, CD58, BRD3, SOX9, BRAF, SH2D1A, CSF3R, STAT5B, PTPN11, STAG2, RAD50, CNOT3, PPP2R1A, PRKN, SOX2, MTOR, INSR, NOTCH4, CUL3, SOX17, ARID2, MCM5, CDC7, TET2, LATS2, PBRM1, CDK4, FANCD2, IL6ST, KDM6A, IDH2, IRF4, TRAF7, STK11, TP53, H3-3A, KIAA1549, ATM, FGFR4, DDR2, PTCH1, FLT4, MAX, TSC2, PIK3R1, JAK3, TERT, SETBP1, RAD51B, FGFR1, SMC1A, XPC, GATA1, PIK3C2G, CCNE1, CCND3, FGF4, DOT1L, NKX2-1, NCOR1, ERBB2, CIC, MAPK1, AR, TET3, TMPRSS2, MCM4, SMC3, TP63, PTPRD, HRAS, BRCA2, CHEK2, WAS, AURKB, RAD51C, SMARCA4, TCF3, GNA13, SF3B1, SOX1, CTCF, RIPPLY1, B2M, UBR5, FAT1, CDH1, SBDS, SMAD3, FANCG, NUP214, EP300, EGFR, FANCA, PIK3CB, FIP1L1, DNMT1, SRSF2, PLK2, PIK3CD, CBLC, SF1, NOTCH1, BCR, U2AF1, MPL, DICER1, CREBBP, IRS1, FGF19, SMARCD1, RBM10, CD79A, SETD1B, YES1, ETV1, GOLM2, H2BC11, ERBB3, MED12, MSH6, NUP98, MSH2, MAP2K1, RASA1, RPS6KB2, PIK3R2

Column: oncotarget-07-37636-s004.xlsx-supplemental_1-Supplemental_Table_3_Genes_included_in_the_targeted_Next_Generation_Sequencing_panel
Caption: and 9 matched normal samples was performed using a panel comprising 465 cancer-associated genes (**Suppl. Table 3**)
Genes (77): CREBBP, CD74, B2M, BBC3, CDC6, CDC7, BCOR, ATM, CD276, CDC73, AKT2, AURKA, BRIP1, CTNNB1, BCL2L1, CASP8, BCL11B, ATR, CALR, ATRX, CBL, BRCA1, CCND3, CARD11, ARID1B, ASXL1, AXIN2, BRCC3, CD79B, BAP1, ALK, CDCA5, BCORL1, BRAF, CDK6, CCNE1, CIITA, BARD1, AURKB, APC, AKT1, ALOX12B, BRD4, ARID5B, BCL6, CD79A, CBLB, BRCA2, CIC, CRLF2, BLM, ABL1, BCL2L11, AR, CLTC, CDH1, ARID2, AMER1, BMPR1A, ERG, ASXL2, CD274, AXIN1, CD58, CBLC, CLTCL1, AXL, ARAF, BRD3, BCR, CDC45, BUB1B, EP300, ARID1A, ETV1, AKT3, BTK

Column: oncotarget-07-37636-s004.xlsx-supplemental_1-Unnamed_1
Caption: and 9 matched normal samples was performed using a panel comprising 465 cancer-associated genes (**Suppl. Table 3**)
Genes (77): DCUN1D1, DICER1, CUL3, TENT5C, MLLT10, CTLA4, EGFL7, EIF1AX, DDR2, CDKN2B, CNOT3, CREBBP, DNMT3A, CHEK1, JAK2, CSF1R, CRKL, ETV4, EXT2, MECOM, HMGA2, CDKN1B, ETV5, EWSR1, E2F3, EXT1, EZR, EPCAM, EED, FGFR3, KMT2A, CTCF, FUS, CDT1, ERBB4, CDK12, CDKN1A, IL2, FOXO1, CRLF2, ESR1, ERBB3, ETV6, DNMT3B, GPC3, ERCC5, EPHA3, DOT1L, DAXX, KIF5B, CSF3R, EGFR, DNMT1, ERCC2, FIP1L1, CDK4, DIS3, ERCC4, CEBPA, CDKN2A, CDK8, ITK, ERCC3, LRIG3, CHEK2, EPHA5, ABRAXAS1, ERBB2, KAT6A, EPHB1, EZH2, DNM2, DDB2, FGFR1, ECT2L, CYLD, CDKN2C

Column: oncotarget-07-37636-s004.xlsx-supplemental_1-Unnamed_2
Caption: and 9 matched normal samples was performed using a panel comprising 465 cancer-associated genes (**Suppl. Table 3**)
Genes (77): FANCD2, GSK3B, FANCC, IDH1, FLT4, ID3, GOPC, H1-2, H2BC5, GRID1, PML, FAT1, FUBP1, GMNN, ROS1, NTRK3, GNB1, HGF, IL10, FOXL2, NTRK1, IGF2, GATA3, FBXO11, PDGFRB, PLAG1, FYN, FANCG, FAS, GNAQ, IGF1, SS18, RAF1, NUP98, PPARG, FLT1, IDH2, PRKAR1A, PICALM, FANCA, GREM1, FOXA1, SLC45A3, FANCF, GATA2, GNAS, GATA1, HNF1A, IFNGR1, FGFR2, NPM1, IGF1R, HRAS, FBXW7, RUNX1, IKBKE, GNA13, FGF3, PAX5, RARA, FLT3, FH, NUP214, FGF4, PAX8, NUTM1, RET, H3-3A, FGF19, FGFR4, H3C2, GRIN2A, GNA11, FANCE, ICOSLG, H3-5, FLCN

Column: oncotarget-07-37636-s004.xlsx-supplemental_1-Unnamed_3
Caption: and 9 matched normal samples was performed using a panel comprising 465 cancer-associated genes (**Suppl. Table 3**)
Genes (67): SSX1, MCM4, TFE3, TMPRSS2, MAP2K2, MDM4, MED12, MEN1, USP6, TCF12, MAP2K4, KLHL6, LATS1, MAX, KDM6A, KDM6B, SUZ12, MAPK1, MET, MDC1, MCL1, KDR, KLF6, IRF1, INSR, IRF4, MAP2K1, LATS2, MLH1, MCM3, KMT2C, KRAS, KIAA1549, MAP3K1, KEAP1, JUN, JAK3, KCNJ5, MEF2B, KLF4, TPM3, MAP3K13, MCM6, SSX4, LAMB4, IRS2, IL7R, MITF, MDM2, IRS1, INPP4A, JAK1, IRF8, KDM5C, TAF15, KIT, SSX2, MCM5, INPP4B, MPL, SYK, IL6ST, LUC7L2, MCM2, LMO1, MCM7, KMT2D

Column: oncotarget-07-37636-s004.xlsx-supplemental_1-Unnamed_4
Caption: and 9 matched normal samples was performed using a panel comprising 465 cancer-associated genes (**Suppl. Table 3**)
Genes (56): NKX2-1, PBRM1, PARP1, PIK3CG, PIK3CB, PRKN, PIK3CA, PIGA, PHF6, MYC, NFE2L2, PHOX2B, PIK3R2, NF2, PDPK1, NOTCH3, MSH6, NKX3-1, PALB2, PIK3CD, PIK3R3, MUTYH, NIPBL, NOTCH2, PDCD1, NF1, PIK3R1, PDGFRA, PMAIP1, NT5C2, POLE, MYCN, POT1, PPP2R1A, PIK3C2G, PAK1, MRE11, NOTCH1, PMS2, NRAS, NTRK2, PNRC1, MTOR, NBN, MSH2, MYOD1, NCOR1, PMS1, PHF8, PIK3C3, PLK2, NOTCH4, MYCL, PAK5, PRDM1, MYD88

Column: oncotarget-07-37636-s004.xlsx-supplemental_1-Unnamed_5
Caption: and 9 matched normal samples was performed using a panel comprising 465 cancer-associated genes (**Suppl. Table 3**)
Genes (56): RPS6KA4, RIT1, PTPRD, RAD52, RYBP, PRF1, RICTOR, SF3A1, PTPN11, RAD51, SETD2, SMAD3, RAD50, SH2B3, RAD54L, RPL5, SDHD, RASA1, PTCH1, RAD51D, SF1, PTPRT, SMAD4, SBDS, RAD51B, SDHC, RPS6KB2, SDHB, RPL10, RAC1, SDHA, RPTOR, RB1, PTPRC, SMARCA4, PTPN1, RAD51C, PTEN, RNF43, SETBP1, PRPF40B, PRPF8, PTTG1, RBM10, SF3B1, RHOA, SHQ1, SH2D1A, RAD21, SMARCB1, SDHAF2, RECQL4, PTPRS, SMAD2, REL, COP1

Column: oncotarget-07-37636-s004.xlsx-supplemental_1-Unnamed_6
Caption: and 9 matched normal samples was performed using a panel comprising 465 cancer-associated genes (**Suppl. Table 3**)
Genes (55): SOX9, TBX3, TCF3, STAG2, TSC2, STAG1, TP53BP1, U2AF1, TP63, STK40, STAG3, XPA, TNFRSF14, TERT, ZRSR2, TET3, SMC3, TET2, U2AF2, SUFU, SMO, SRC, WAS, WRN, TET1, SMARCD1, XIAP, TSC1, SPOP, SMARCE1, SMC1A, SOX17, YES1, SOCS1, YAP1, TNFAIP3, TGFBR2, TOPBP1, STAT5B, SOX2, STK11, TGFBR1, SPEN, VHL, VTCN1, SRSF2, STAT3, XPO1, WT1, TP53, STAT6, TSHR, XPC, TMEM127, TRAF7
